Paper: PMC10061728 (part 2 of 2)
Source: Rummagene, which extracts columns of genes from supplementary tables. Genes are given as human symbols even where the study used another organism, and not in the table's order.

Column: 12943_2023_1762_MOESM6_ESM.xlsx-OCILY3_Gained_SE-OVERLAP_GENES
Caption: and 29 lost SEs in VAL and OCI-LY3 cells, respectively (Fig. 3E, Supplemental Table **6**)  Additional file 6
Genes (8): SSTR2, PRKCB, NUMB, RAD51B, ADAM29, PUS10, SMAD3, SLC25A26

Column: 12943_2023_1762_MOESM6_ESM.xlsx-OCILY3_Gained_SE-CLOSEST_GENE
Caption: and 29 lost SEs in VAL and OCI-LY3 cells, respectively (Fig. 3E, Supplemental Table **6**)  Additional file 6
Genes (15): SLC25A26, PEX13, RAD51B, SSTR2, PRKCB, ADAM29, NUMB, LONRF2, MS4A7, PMAIP1, SMAD3, SPAG16, ZBTB10, CAP1, EDN1

Column: 12943_2023_1762_MOESM6_ESM.xlsx-OCILY3_Lost_SE-OVERLAP_GENES
Caption: and 29 lost SEs in VAL and OCI-LY3 cells, respectively (Fig. 3E, Supplemental Table **6**)  Additional file 6
Genes (15): AMD1, MED4, CHMP7, EIF3A, STK17A, TRA2B, ZNF804A, PHF21A, SP3, MYCBP2, TLK1, PPIA, PIK3AP1, HERPUD1, YBX3

Column: 12943_2023_1762_MOESM6_ESM.xlsx-OCILY3_Lost_SE-PROXIMAL_GENES
Caption: and 29 lost SEs in VAL and OCI-LY3 cells, respectively (Fig. 3E, Supplemental Table **6**)  Additional file 6
Genes (11): LIN54, CHCHD7, G3BP1, PHF21A, BOLA3, NUDT15, ZBTB47, ZNF207, MBNL1, CNTF, HNRNPC

Column: 12943_2023_1762_MOESM6_ESM.xlsx-OCILY3_Lost_SE-CLOSEST_GENE
Caption: and 29 lost SEs in VAL and OCI-LY3 cells, respectively (Fig. 3E, Supplemental Table **6**)  Additional file 6
Genes (28): ATOX1, PHF21A, PLAG1, PLEKHB2, LPXN, LIN54, CHMP7, MATR3, YBX3, HERPUD1, MYCBP2, AMD1, STK17A, SP3, MBNL1, PIK3AP1, C17orf75, EIF3A, NKTR, SETD5, CKAP2, TRA2B, TLK1, HNRNPC, MED4, MOB1A, ZNF804A, PPIA

Column: 12943_2023_1762_MOESM1_ESM.docx-0-Target
Caption: buffer was used to obtain whole cell lysates: Tris–HCL pH 7.4 (20 mM), NaCl (**1**)  Additional file 1: Supplemental Figure 1. Anti-lymphoma activity of standard chemotherapy drug. Supplemental Figure 2. Proteomic analysis of AZD4573-treated cell lines. Supplemental Figure 3. BAX knockout desensitizes DLBCL cells to AZD4573. Supplemental Figure 4. Oncogene recovery in cells treated with AZ5576. Supplemental Figure 5. CDK9i modulates the epigenetic landscape. Supplemental Figure 6. BRD4 increases following CDK9i. Supplemental Figure 7. The role of the Mediator complex in CDK9i. Supplemental Figure 8. In vivo combination of CDK9i/PIMi
Genes (11): MED12, RB1, MED14, MYC, PIM3, JUNB, MDM2, AKT1, BRD4, MED26, GAPDH

Column: 12943_2023_1762_MOESM2_ESM.xlsx-Signifiantly_Depleted-Gene
Caption: cells, which are highly sensitive to CDK9i, and the relatively resistant OCI-LY3 cells (Fig. **2**)  Additional file 2
Genes (83): RUNDC1, ID3, ARMC5, PIM2, KRT5, MID1IP1, TXNIP, ASH1L, PPP1R15B, SRXN1, RNF6, GFAP, DSP, CDKN2D, ZNF3, MCL1, CCNF, PDP2, ZFP36, NQO1, KLHL15, FYTTD1, IRF1, KLHL21, UTP11, AMD1, ZFAND5, KIF18B, FOSB, ZC3H3, H2AC21, PDE4B, JUNB, CDKL5, ZNF800, CDCA4, OSER1, ZNF518A, BRF2, CSRNP1, ZBTB9, ZRANB1, PPM1D, SYCE2, MYC, CCDC59, DDX56, AEN, FEM1A, PPRC1, ZNF274, PIM3, ARG1, HAPSTR1, ZSCAN25, PER2, RLIM, CDKN1A, FAM78B, TOB1, ZFP36L1, NSA2, RPF1, PABPC4, SERTAD2, MMADHC, CHTOP, LDLR, CCDC71, CD83, TNFSF9, ETV3, BACH1, PNRC1, AKIRIN1, MDM2, MARCHF7, ZNF296, CBX6, KRT6A, MFAP3, TOB2, GGNBP2

Column: 12943_2023_1762_MOESM2_ESM.xlsx-Significantly_Enriched-Gene
Caption: cells, which are highly sensitive to CDK9i, and the relatively resistant OCI-LY3 cells (Fig. **2**)  Additional file 2
Genes (10): ZNF48, UTP20, AZI2, ZNF420, SCAPER, PRKDC, ZNF668, HES1, RFC1, MKI67

Column: 12943_2023_1762_MOESM3_ESM.xlsx-Genelist-KRT6A
Caption: Seventy-five and one hundred thirteen proteins were differentially expressed following AZD457**3**  Additional file 3
Genes (81): ZNF800, FAM78B, OSER1, BRF2, DDX56, ZFP36, UTP11, CCDC71, TNFSF9, CDKN2D, FOSB, PPM1D, RNF6, AEN, CDKL5, ARMC5, PIM3, GFAP, MCL1, AMD1, PDE4B, CDKN1A, RUNDC1, ZRANB1, MFAP3, ZFAND5, CD83, NQO1, HAPSTR1, PPRC1, BACH1, FYTTD1, ASH1L, GGNBP2, ARG1, ETV3, FEM1A, ZBTB9, CCDC59, SERTAD2, KLHL21, ZNF274, PER2, RLIM, ID3, ZFP36L1, NSA2, IRF1, KIF18B, MYC, JUNB, PNRC1, CSRNP1, TOB1, ZNF3, MDM2, ZNF296, CDCA4, PIM2, PABPC4, MARCHF7, ZC3H3, SYCE2, AKIRIN1, DSP, KRT5, ZNF518A, LDLR, TOB2, CCNF, CBX6, ZSCAN25, TXNIP, MMADHC, MID1IP1, H2AC21, RPF1, SRXN1, KLHL15, CHTOP, PPP1R15B

Column: 12943_2023_1762_MOESM3_ESM.xlsx-Clustering-protein_name
Caption: Seventy-five and one hundred thirteen proteins were differentially expressed following AZD457**3**  Additional file 3
Genes (44): PPRC1, CDKN1A, SRXN1, FOSB, ARG1, RLIM, KRT6A, PIM3, ID3, NQO1, ZC3H3, IRF1, DDX56, KIF18B, CCNF, MYC, AEN, CDKN2D, PPM1D, GFAP, UTP11, PABPC4, RNF6, FYTTD1, CCDC59, JUNB, KLHL21, PER2, TXNIP, ZFP36, KRT5, DSP, CSRNP1, PIM2, KLHL15, MDM2, TNFSF9, NSA2, CD83, ZNF296, MCL1, RPF1, MMADHC, CHTOP

Column: 12943_2023_1762_MOESM4_ESM.xlsx-IPA_Pathways_VAL-Molecules
Caption: Cells treated with AZD**4**  Additional file 4
Genes (12): GTF2B, ANAPC4, CDC25B, CDC42, E2F2, CDC34, CDC5L, ACTR3, ARG1, ALDH9A1, BRCA2, CDKN1A

Column: 12943_2023_1762_MOESM4_ESM.xlsx-IPA_Pathways_VAL-Unnamed_6
Caption: Cells treated with AZD**4**  Additional file 4
Genes (12): E2F2, CDC42, GTF2H2, COPS5, DOT1L, E2F3, CDK6, ARG2, CWC25, ASXL1, ARHGEF1, AURKB

Column: 12943_2023_1762_MOESM4_ESM.xlsx-IPA_Pathways_VAL-Unnamed_7
Caption: Cells treated with AZD**4**  Additional file 4
Genes (11): CSNK1D, CDC20, ARPC1B, CDKN1A, CBX2, E2F3, PRPF18, GLS2, E2F5, GTF2H3, DUSP11

Column: 12943_2023_1762_MOESM4_ESM.xlsx-IPA_Pathways_VAL-Unnamed_8
Caption: Cells treated with AZD**4**  Additional file 4
Genes (12): FIG4, E2F5, ARPC2, OAT, E2F2, POLR2A, FAU, CBX7, CDC27, RBM8A, MDM2, CHEK2

Column: 12943_2023_1762_MOESM4_ESM.xlsx-IPA_Pathways_VAL-Unnamed_9
Caption: Cells treated with AZD**4**  Additional file 4
Genes (12): HDAC4, SF3B6, MYC, CBX8, POLR2B, CDC42, E2F3, CIT, DHFR, NQO1, IGBP1, CDCA8

Column: 12943_2023_1762_MOESM4_ESM.xlsx-IPA_Pathways_VAL-Unnamed_10
Caption: Cells treated with AZD**4**  Additional file 4
Genes (12): CDC25B, MPRIP, INPP5D, POLR2L, E2F5, GSTO1, RB1, TP53, ZNF830, KNG1, DIAPH1, CENPE

Column: 12943_2023_1762_MOESM4_ESM.xlsx-IPA_Pathways_VAL-Unnamed_11
Caption: Cells treated with AZD**4**  Additional file 4
Genes (11): CDC27, INPP5K, HDAC4, MDM2, MAPK12, NEDD4, INPPL1, DIAPH2, TAF3, UBE2E1, CENPP

Column: 12943_2023_1762_MOESM4_ESM.xlsx-IPA_Pathways_VAL-Unnamed_12
Caption: Cells treated with AZD**4**  Additional file 4
Genes (11): PIKFYVE, MYC, NUP98, MTMR4, CDK6, MAPK12, UBE2O, F2, TAF7, INPPL1, CENPT

Column: 12943_2023_1762_MOESM4_ESM.xlsx-IPA_Pathways_VAL-Unnamed_13
Caption: Cells treated with AZD**4**  Additional file 4
Genes (11): NF1, MTMR9, PIK3C3, MTMR4, NCOA3, FLNA, CDKN1A, UBE2S, MDM2, CENPW, PKN1

Column: 12943_2023_1762_MOESM4_ESM.xlsx-IPA_Pathways_VAL-Unnamed_14
Caption: Cells treated with AZD**4**  Additional file 4
Genes (9): CEBPB, INCENP, PIK3C3, NUDT15, MTMR9, ITGAL, ROCK1, NCOA7, PIKFYVE

Column: 12943_2023_1762_MOESM4_ESM.xlsx-IPA_Pathways_VAL-Unnamed_15
Caption: Cells treated with AZD**4**  Additional file 4
Genes (10): PLCB3, KNG1, CHEK2, RB1, NUDT2, RALBP1, KAT5, ROCK2, NUDT15, NQO1

Column: 12943_2023_1762_MOESM4_ESM.xlsx-IPA_Pathways_VAL-Unnamed_16
Caption: Cells treated with AZD**4**  Additional file 4
Genes (9): MPRIP, NUDT2, PLCG1, PALD1, SEPTIN11, MXD3, RB1, DMTF1, RPS19

Column: 12943_2023_1762_MOESM4_ESM.xlsx-IPA_Pathways_VAL-Unnamed_17
Caption: Cells treated with AZD**4**  Additional file 4
Genes (10): MYH10, RB1, PAWR, WASF1, E2F2, SUV39H1, TP53, RPS20, PALD1, NDC80

Column: 12943_2023_1762_MOESM4_ESM.xlsx-IPA_Pathways_VAL-Unnamed_18
Caption: Cells treated with AZD**4**  Additional file 4
Genes (9): PAWR, SUV39H1, PIK3C3, MYH9, PIKFYVE, RHOH, E2F3, TP53, PLK1

Column: 12943_2023_1762_MOESM4_ESM.xlsx-IPA_Pathways_VAL-Unnamed_19
Caption: Cells treated with AZD**4**  Additional file 4
Genes (10): PIKFYVE, TP53, PLCB3, PIK3C3, SHC1, TTK, MYO1H, E2F5, PLPP6, TYK2

Column: 12943_2023_1762_MOESM4_ESM.xlsx-IPA_Pathways_VAL-Unnamed_20
Caption: Cells treated with AZD**4**  Additional file 4
Genes (9): PLPP6, PLCG1, RNGTT, TRIM25, ZWILCH, NCKAP1L, FZR1, TP53, PIKFYVE

Column: 12943_2023_1762_MOESM4_ESM.xlsx-IPA_Pathways_VAL-Unnamed_21
Caption: Cells treated with AZD**4**  Additional file 4
Genes (8): STYX, PLPP6, RNGTT, ITSN2, PIK3C3, TSC2, TYK2, PLCB3

Column: 12943_2023_1762_MOESM4_ESM.xlsx-IPA_Pathways_VAL-Unnamed_22
Caption: Cells treated with AZD**4**  Additional file 4
Genes (6): PLCG1, ROCK1, STYX, UBLCP1, MAPK12, RNGTT

Column: 12943_2023_1762_MOESM4_ESM.xlsx-IPA_Pathways_VAL-Unnamed_23
Caption: Cells treated with AZD**4**  Additional file 4
Genes (5): UBLCP1, PLPP6, MDM2, STYX, ROCK2

Column: 12943_2023_1762_MOESM4_ESM.xlsx-IPA_Pathways_OCILY3-Molecules
Caption: Cells treated with AZD**4**  Additional file 4
Genes (10): CCNK, CTNNB1, CDKN1A, BACH1, CREB5, E2F2, CASP8, ANAPC11, BRAF, AMBRA1

Column: 12943_2023_1762_MOESM4_ESM.xlsx-IPA_Pathways_OCILY3-Unnamed_6
Caption: Cells treated with AZD**4**  Additional file 4
Genes (12): ID3, NFATC1, IKBKE, ELF1, CDKN1A, CTNNB1, CREB5, MDM2, ATG101, BUB3, ASXL1, DNAJA3

Column: 12943_2023_1762_MOESM4_ESM.xlsx-IPA_Pathways_OCILY3-Unnamed_7
Caption: Cells treated with AZD**4**  Additional file 4
Genes (13): H2AX, MTOR, CDC20, ELF2, NFKB2, BRAF, ATG3, NQO1, ELF1, IKBKE, CTNNB1, DNAJB11, MYC

Column: 12943_2023_1762_MOESM4_ESM.xlsx-IPA_Pathways_OCILY3-Unnamed_8
Caption: Cells treated with AZD**4**  Additional file 4
Genes (16): RELB, GNL3, CDCA8, ELF2, NCOA3, MDM2, IL21R, MAPK6, MYC, PDE6C, DNAJB2, NFKB2, TP53, CAPN1, PIK3CG, CREB5

Column: 12943_2023_1762_MOESM4_ESM.xlsx-IPA_Pathways_OCILY3-Unnamed_9
Caption: Cells treated with AZD**4**  Additional file 4
Genes (17): XIAP, LAMP2, DNAJC10, INPP5B, CENPC, MDM2, NFKB2, IKBKE, CBX2, PIK3CG, TP53, PLCB3, TCF4, PPM1D, MAPK7, RELB, UBE2C

Column: 12943_2023_1762_MOESM4_ESM.xlsx-IPA_Pathways_OCILY3-Unnamed_10
Caption: Cells treated with AZD**4**  Additional file 4
Genes (15): TP53, PIK3CG, XIAP, MDM2, CBX7, TINF2, RELB, CENPE, TCF4, MTOR, DNAJC13, UBE2D2, NQO1, RAD17, ITGA4

Column: 12943_2023_1762_MOESM4_ESM.xlsx-IPA_Pathways_OCILY3-Unnamed_11
Caption: Cells treated with AZD**4**  Additional file 4
Genes (15): CENPT, RBBP8, RELB, PIK3CG, XIAP, CBX8, TSC1, MDM2, TP53, MTOR, SUV39H1, MYC, UBE2S, TNFRSF10A, JUNB

Column: 12943_2023_1762_MOESM4_ESM.xlsx-IPA_Pathways_OCILY3-Unnamed_12
Caption: Cells treated with AZD**4**  Additional file 4
Genes (9): NFKB2, SUV39H1, JUND, MTOR, H2AX, PRKAR1B, CDC25B, MYC, TP53

Column: 12943_2023_1762_MOESM4_ESM.xlsx-IPA_Pathways_OCILY3-Unnamed_13
Caption: Cells treated with AZD**4**  Additional file 4
Genes (9): NFKB2, TP73, NDC80, TRAF5, TP53, MAFG, CDKN1A, PIK3CG, TP63

Column: 12943_2023_1762_MOESM4_ESM.xlsx-IPA_Pathways_OCILY3-Unnamed_14
Caption: Cells treated with AZD**4**  Additional file 4
Genes (7): CEBPB, TP73, MAFK, PIK3CG, PPM1D, TRAF6, PPP1R10
